Source: Rummagene, which extracts columns of genes from supplementary tables. Genes are given as human symbols even where the study used another organism, and not in the table's order.

Genes (940): A1BG, A4GALT, AAGAB, ABCC1, ABHD12B, ABHD17A, ABHD5, ABHD8, ABRACL, ACKR3, ACOT7, ACTC1, ADAM15, ADAM17, ADAM33, ADAMTS3, ADAMTS5, ADAMTS8, ADAMTS9, ADAMTSL4, ADARB1, ADCK2, ADGRB2, ADH1C, ADIRF, AFDN, AFF1, AGAP1, AGAP3, AGFG1, AGRN, AHDC1, AIF1, AIF1L, ALCAM, ALDH1A2, ALDH1A3, ALOX15, AMHR2, AMOTL2, AMPD2, ANK3, ANKRD13B, ANKRD29, ANKRD50, ANOS1, ANXA1, ANXA3, ANXA8, ANXA8L1, AP1G2, AP5Z1, APBB2, APLP1, APOL2, AQP1, AQP3, ARF3, ARHGAP22, ARHGAP23, ARHGAP29, ARL2, ARL4A, ARL8A, ARMC9, ARNT2, ARPC1B, ARRDC1, ARRDC4, ARSA, ARVCF, ASAP3, ASH2L, ASPG, ASPHD1, ASPNAT, ASS1, ATF7IP2, ATL1, ATP11A, ATP2C1, ATP6V0E2, ATP7A, ATP9A, AXL, B3GALNT1, B3GNT2, B4GALNT4, B9D1, BAIAP2, BCAR3, BCAS4, BCL3, BCO2, BCR, BDNF, BEX1, BEX2, BICC1, BICDL1, BMP3, BNC1, BNC2, BOK, BST1, BTBD6, BTC, C11orf98, C14orf132, C19orf33, C1GALT1, C1QTNF1, C1R, C1RL, C21orf91, C3, C4A, C4B, C6orf62, CA11, CA2, CA9, CACHD1, CACNA1H, CACNA2D3, CACNB3, CADM2, CADPS2, CALHM6, CALML3, CALML4, CAMK1D, CAPG, CARD16, CARNS1, CASP4, CAV2, CAVIN2, CCDC106, CCDC112, CCDC186, CCDC30, CCDC51, CCDC74A, CCDC74B, CCDC85C, CCN4, CCND3, CCNDBP1, CCPG1, CD22, CD320, CD47, CD55, CD74, CD9, CDC42EP3, CDH2, CDH3, CDK20, CDK2AP2, CDK7, CDON, CDV3, CEP162, CERK, CFAP68, CFB, CFC1, CFC1B, CFH, CFI, CGN, CGNL1, CHCHD6, CITED4, CLCF1, CLDN1, CLDN15, CLIC3, CLPTM1L, CLSTN3, CLUL1, CMTM8, CMYA5, CNTN3, CNTN4, COBLL1, COL11A1, COL18A1, COL26A1, COL2A1, COL4A6, COL8A1, COL8A2, COL9A2, COL9A3, COLGALT2, COMTD1, COQ8B, CPLX1, CPNE2, CPZ, CRABP2, CRACR2B, CRB2, CRIM1, CRIP1, CRLS1, CSDC2, CTIF, CTSD, CTSH, CTTNBP2NL, CTXN1, CXADR, CXXC5, CYB561, CYB561D2, CYB5R2, CYBC1, CYP4B1, CYSLTR1, CYSTM1, DAG1, DBNDD2, DCBLD2, DCTN6, DDR1, DDX19B, DECR2, DEDD2, DHCR24, DHCR7, DHRS1, DHRS12, DHRS3, DIPK1A, DISP1, DLG2, DMKN, DNAH14, DNAJB12, DNAJC22, DNALI1, DOCK11, DOCK9, DOK4, DOK5, DOK7, DPP3, DPP4, DPP7, DRC11, DSC2, DSG2, DTD1, DTD2, DTX2, DUSP2, DUSP23, DVL3, DYNLT2B, ECHDC2, EDEM2, EDN3, EEIG1, EFEMP1, EFNA1, EFNB2, EFNB3, EGFLAM, EGLN2, EHD4, ELFN1, EML3, EMP1, ENTPD2, ENTPD6, EPB42, EPCAM, EPCIP, EPHA3, EPHA7, EPS8, EPS8L1, EPS8L2, ERAP1, ERAP2, ERBIN, ERO1B, ERRFI1, ETHE1, EXOSC4, FAAH, FABP3, FAM110C, FAM174C, FAM20A, FAM221A, FAM234A, FAM241A, FAM50B, FBN3, FBXL2, FBXW9, FCGR2A, FCHO1, FDXR, FGF13, FGF18, FGF9, FGFRL1, FIG4, FKBP11, FLNB, FLNC, FLRT2, FLRT3, FMO1, FN3K, FNDC1, FOXP4, FRAS1, FREM2, FRY, FSTL3, FUCA1, FXYD7, FZD6, FZD7, GABARAPL1, GADL1, GALNT18, GALNT9, GAS6, GATA4, GBA1, GBP3, GCA, GCHFR, GCLC, GEM, GFPT2, GIT1, GJA1, GKAP1, GLIS2, GLP2R, GLS, GNB5, GOLGA8B, GPC1, GPM6A, GPR137B, GPRC5A, GRB7, GRID2, GRM7, GSDMD, GSDME, GSG1L, H2BC12, HACD1, HACD4, HAGH, HDAC7, HDDC3, HEG1, HEXB, HHIP, HINT3, HMCES, HOOK1, HOXC4, HOXC5, HPGD, HRH2, HSBP1L1, HSD17B14, HSPA12A, HSPB8, HSPG2, HTR2B, HTRA1, HVCN1, IFI27L1, IFI35, IFT140, IFT20, IGFBP2, IGFBP6, IGSF9, IL10RB, IL13RA1, IL17RD, IL1R1, IL6R, INF2, INO80C, INTS5, IQCJ-SCHIP1, IRAK1BP1, IRF7, ITGA3, ITGA6, ITGB5, ITGB8, ITLN1, ITM2A, ITPK1, ITPR3, ITSN2, JMJD8, JOSD1, JUP, KANK1, KCNIP1, KCNT2, KDELR3, KHDRBS3, KIF13A, KIRREL1, KLF13, KLF2, KLF5, KLHL36, KLK10, KLK11, KLK5, KLK8, KNDC1, KRCC1, KRT13, KRT17, KRT18, KRT19, KRT5, KRT8, L3MBTL3, LAMA3, LAMA5, LAMC2, LEPROTL1, LGALS2, LGALS8, LGI2, LIMS2, LLPH, LMNB1, LMO7, LPAR5, LPCAT3, LRATD2, LRRC32, LRRC42, LRRC61, LRRC8A, LRRN1, LRRN4, LRRTM1, LSR, LTBP2, LTC4S, LY6H, LYST, MACROD2, MAG, MAGI1, MAMSTR, MANSC1, MAP3K11, MAP3K3, MAP3K8, MBP, MCRIP2, MCUB, MEDAG, MEGF6, MEIS2, MET, METTL21A, MGAT4B, MIB2, MID1, MIEN1, MIF4GD, MKNK2, MLLT1, MMEL1, MMP28, MN1, MOGS, MOK, MRGPRF, MRPS17, MSLN, MST1, MT1E, MTHFD2L, MTHFR, MTHFS, MTUS1, MUS81, MVP, MYCBP, MYEF2, MYO19, MYO1C, MYO5B, MYRF, NAAA, NACC2, NADSYN1, NAV2, NBPF20, NBPF26, NBPF9, NCAM2, NCOA7, NCOR2, NDFIP2, NDRG1, NDUFA7, NEDD4L, NELL2, NEO1, NET1, NFATC2, NGEF, NHERF4, NHSL1, NHSL3, NINJ1, NINL, NIPAL3, NLGN3, NLRX1, NMI, NMU, NOL4L, NOMO2, NOP16, NPDC1, NPEPL1, NPNT, NPR1, NPW, NQO1, NRBP2, NRG4, NRXN2, NSG1, NSUN5, NSUN7, NTNG1, NUDT14, NXN, NXPH2, OBSL1, OCIAD2, OLFML2B, OPTN, OSCP1, OSMR, OSTM1, OTUD5, P3H2, P4HA2, P4HTM, PACRG, PAK4, PALS1, PAMR1, PAPPA, PARD3B, PARD6B, PARM1, PARP9, PAWR, PCDHAC2, PCK1, PCLO, PCOLCE2, PCP4, PDE1A, PDE4DIP, PDE7B, PDGFA, PDGFC, PDGFD, PDGFRL, PDLIM4, PDPN, PDXK, PDZD2, PDZK1IP1, PDZRN4, PEG3, PERP, PEX11A, PGF, PGRMC2, PHACTR1, PHC2, PHLPP2, PHYHD1, PHYHIP, PICK1, PIM3, PITPNC1, PKHD1L1, PKIA, PKP2, PLA2G2A, PLAAT3, PLAAT4, PLAUR, PLCB1, PLCE1, PLEC, PLEKHA1, PLEKHA4, PLEKHA7, PLLP, PLP2, PLXNA2, PLXNB1, PNMA8A, PNPLA4, PODN, PODXL, POM121, POMGNT2, PPIL6, PPL, PPP1R16A, PPP1R21, PRELID2, PRKAA2, PRKCI, PRKCZ, PROCR, PROS1, PRR5, PRSS33, PRXL2C, PSMB8, PSMB9, PSMG4, PTAFR, PTDSS2, PTGIS, PTGS1, PTHLH, PTPN14, PTPN18, PTPRE, PTPRF, PTPRQ, PXDC1, PYCARD, PYGL, PYGM, RAB11FIP1, RAB11FIP2, RAB33A, RAB6B, RAB7B, RABGGTA, RAC2, RALGDS, RAP1GAP, RAPGEF3, RASSF7, RBP7, RCHY1, RDH10, REC8, RECK, REEP1, REPIN1, RERG, RFK, RGS10, RGS5, RHOD, RHOU, RHPN2, RIC3, RIN2, RNASE1, RNASE4, RNF141, RNF207, RNF227, RNPEPL1, ROM1, RPRD1B, RPS6KA2, RSPH3, RSPO1, RSPO3, RTN4R, SASH1, SBK2, SBSPON, SCAI, SCAP, SCARB1, SCG5, SCPEP1, SCTR, SDC4, SDSL, SEC11C, SEC14L1, SEMA3B, SEMA3C, SEMA4B, SEMA6A, SERGEF, SERPINB1, SERPINB9, SETDB2, SEZ6L2, SFRP5, SFTPD, SGPL1, SGSH, SH2D4A, SH3BP4, SH3BP5, SH3GLB2, SHTN1, SIGIRR, SINHCAF, SIRPA, SIRT5, SIRT7, SLC10A3, SLC16A1, SLC16A3, SLC16A4, SLC25A23, SLC25A29, SLC25A4, SLC26A11, SLC26A2, SLC29A3, SLC2A1, SLC30A6, SLC34A2, SLC35A2, SLC38A1, SLC38A10, SLC39A10, SLC48A1, SLC4A2, SLC51A, SLC67A1, SLC6A13, SLC7A4, SLC7A7, SLC9D1, SLCO3A1, SLITRK4, SLK, SLPI, SLX1A, SMAD3, SMAD6, SMIM1, SMIM11, SMOC2, SMPD3, SMPDL3B, SMTNL2, SNAP47, SNCAIP, SNX8, SORBS2, SOX6, SP1, SP100, SPACA6, SPACA9, SPATA33, SPECC1, SPEG, SPINT2, SPMIP5, SPOCK2, SPR, SPRR2F, SPRYD3, SPRYD4, SPTLC2, SRP19, SRSF8, SSH3, SSX2IP, ST6GAL1, ST6GAL2, STAP2, STAU2, STIM2, STK24, STK26, STRADB, STRBP, STX11, STXBP2, SULF1, SULF2, SVIL, SVIP, SYCE1L, SYNGR2, SYS1, SYT17, TAF10, TAOK2, TAP1, TBC1D17, TBC1D22A, TBC1D9, TBX18, TCAIM, TCEA3, TCEAL2, TCEAL5, TDRP, TEAD4, TENM2, TES, TFPI2, TGFB2, TGFB3, TGM1, THBD, THBS3, THSD4, TIPE3, TKFC, TLCD4, TLE4, TLL1, TM4SF1, TM7SF2, TM7SF3, TMBIM4, TMEM106C, TMEM120B, TMEM132A, TMEM151A, TMEM176A, TMEM176B, TMEM191C, TMEM37, TMEM88, TMEM8B, TMEM9B, TMUB1, TNFAIP8, TNFRSF12A, TNFSF13, TNIP2, TNNI1, TNNI3, TNNT1, TNNT2, TNXB, TOB1, TOLLIP, TOM1L1, TOMM34, TOR1AIP2, TOX, TPBG, TPD52, TRADD, TRAF5, TRNP1, TSC1, TSLIG3A, TSPAN13, TSPAN18, TSPAN7, TST, TSTD1, TTLL5, TUBB2B, TUSC2, TVP23A, TYRO3, TZMP1, UBE2Q1, UBE3C, UBTD1, UBXN2B, UBXN6, UCHL1, UNC5B, UPK3B, USP53, USP9X, VAMP8, VPS13A, VPS18, VSIR, VWA5A, WARS1, WASF1, WFDC1, WFDC2, WNT2B, WRNIP1, WT1, WWC1, WWC2, XPO6, YDJC, ZBTB7C, ZC3HAV1, ZDHHC12, ZDHHC24, ZFPM2, ZFTA, ZMIZ1, ZMYM3, ZNF174, ZNF219, ZNF467, ZNF512B, ZNF524, ZNF579, ZNF629, ZNF641, ZNHIT2
Column: EMS211310-supplement-Table_S1.xlsx-C0-Mid_mesothelial

Genes (68): ACTG2, ADAMTSL2, ANO4, ARHGAP6, C1QTNF5, CPED1, CT45A1, CT45A10, CT45A2, CT45A3, CT45A5, CT45A6, CT45A7, CT45A8, CT45A9, CTXND1, CXCL14, DACH2, ENC1, ETV5, EYA4, HTRA1, IGF1, IGSF1, INTS6L, JCAD, KCNK17, LEF1, MID1IP1, MMGT1, MSANTD4, MT1E, MT1X, MTUS1, MYH11, MYOCD, NKD1, NOTUM, PAG1, PCSK5, PLPPR4, PRAG1, PROM1, PTCH1, PTGER2, RAI2, RASL11B, REEP1, RGN, RHCG, RNF43, SEMA3C, SLC26A2, SLC4A4, SLC9A6, SLFN12L, SNAI1, STC1, SYT1, SYT17, TAB2, THBD, TMEM100, TPST2, WNT11, WNT5A, ZEB1, ZNF536
Column: EMS211310-supplement-Table_S1.xlsx-C0-Myofibro_1

Genes (102): ABR, ACTG2, ADAMTSL2, ALKAL1, ANO1, ANO4, ARHGAP6, ATP6V0E2, C16orf89, C1QTNF5, C1QTNF7, COL12A1, COL24A1, COL27A1, CPZ, CT45A1, CT45A10, CT45A2, CT45A3, CT45A5, CT45A6, CT45A7, CT45A8, CT45A9, CTXND1, CXCL14, DACH2, ENC1, EOGT, ETV5, EYA4, FBXL22, FGF18, HTRA1, IGF1, IGSF1, IL21R, ISM1, ITGA9, ITPK1, ITPRIPL2, JCAD, KCNK17, KCNK5, LEF1, LRP4, LRRTM1, LTBP2, MCTP2, MMGT1, MPP1, MT1E, MT1X, MTARC1, MYH11, MYOCD, NEDD9, NKD1, NOTUM, NRCAM, PAG1, PCSK1N, PCSK5, PCSK7, PLEKHG1, PLPPR4, PLXNA2, PLXNA4, PRAG1, PTGER2, RAI2, REEP1, RGCC, RGN, RUNX1, SCG5, SEMA3C, SERPINE1, SIRAL2, SLC26A2, SLC4A4, SLC9A6, SLCO2A1, SMIM3, SNED1, SORT1, SSC5D, STC1, STK17A, SYNDIG1, SYT1, THBD, TMEM100, TPST2, TSPAN2, TYRP1, VSNL1, WIF1, WNT11, WNT5A, ZEB1, ZNF536
Column: EMS211310-supplement-Table_S1.xlsx-C0-Myofibro_2

Genes (28): ADAMTSL2, C16orf89, C1QTNF5, CTXND1, CXCL14, DACH2, ENC1, ETV5, IGSF1, KCNK17, MCTP2, MT1E, PLPPR4, PRAG1, PROM1, PTGER2, PTHLH, RGN, SAMD5, SIRAL2, SLC26A2, SLFN12L, SNED1, STC1, SYT1, TPST2, VSNL1, WIF1
Column: EMS211310-supplement-Table_S1.xlsx-C0-Myofibro_3

Genes (192): A1BG, ABCC9, ABTB1, ADAMTS5, ADAMTS9, ADAMTSL3, ADCY3, ADGRD1, ADGRF5, AFAP1L2, AGRN, ALDH1A2, ANGPT2, ANKRD44, APLNR, ARHGAP26, ARHGAP29, ARHGAP42, ARHGDIB, ARHGEF12, ARHGEF17, ARID5A, BCAS3, BTBD3, C1QTNF5, CAMK1D, CAV2, CCDC102B, CCDC3, CDC42EP2, CDH6, CHRD, CLIP1, CNTN4, COL18A1, COL5A3, COX4I2, COXFA4L2, CRISPLD2, CSPG4, CXCR4, CYGB, CYP4X1, CYSTM1, CYTH3, DBNDD2, DENND2A, DGKH, DGKZ, DMD, DOCK6, DUSP4, DYRK2, EBF1, ECE1, EGFLAM, ENDOD1, EPAS1, EPS8, ESAM, ETS1, FHL5, FKBP5, FOXS1, GAS6, GJA4, GJC1, GMFG, GPM6B, GPR183, GPX3, GRK3, GRP, GUCY1A2, HACD4, HES1, HES4, HEYL, HIGD1B, HRC, HRH2, HSPA2, IGFBP2, IMPA2, INPP4B, ISG15, ITGA4, ITPRIPL2, KCNJ8, KCNK17, KCNK3, KCNS3, KCP, KIAA0040, KITLG, KLHDC8B, KLHL23, LAMC3, LIN7A, LINGO1, LRRC32, LRRC4B, MAP2, MAPT, MARK1, MASP1, MCAM, MCTP2, MEF2C, MGLL, MLLT3, MOCS1, MT1E, MT1X, MTSS2, MTUS1, MYO3A, MYOF, NAB1, NBEA, NCK2, NDRG1, NECAB1, NEURL1B, NGFR, NOTCH3, NPR3, NRGN, NTRK3, OLFM2, OLFML2B, P2RY14, PAG1, PAWR, PCDH1, PDE3A, PDLIM5, PDZD2, PEAR1, PERP, PHLDB3, PKNOX2, PLCB1, PLCE1, PLEKHA2, PLEKHG3, PLEKHH3, PLXDC1, PPFIBP2, PRKCA, PTEN, RAPGEF5, RASD1, RASL11A, RCSD1, REM1, RERG, RFTN1, RGS5, RPS6KA2, RRAD, RRAS2, RXRG, SEMA5A, SEMA5B, SEMA6D, SEPTIN4, SERPINI1, SEZ6L2, SH2D3C, SH3KBP1, SLC35B3, SLC7A2, SMIM3, SNRK, SPRY4, SRSF8, STARD9, SYTL2, TANC1, TES, TESC, TINAGL1, TMEM204, TNFRSF21, TPPP3, TRIB2, TRPC6, TRPV2, VASP, VSNL1, WFDC1
Column: EMS211310-supplement-Table_S1.xlsx-C0-Pericyte

Genes (109): ACAN, ART3, BMPR1B, C1GALT1, C1QTNF3, CAPN6, CDC42EP3, CDH7, CFH, CHAD, CHADL, CHST11, CNMD, COL11A1, COL11A2, COL12A1, COL15A1, COL24A1, COL27A1, COL2A1, COL8A2, COL9A1, COL9A2, COL9A3, CPM, CRISPLD1, CSGALNACT1, CSPG4, CTHRC1, CXXC5, CYP26B1, DAAM2, DHRS3, DLK1, DOCK8, ENPP1, EPYC, FGFBP2, FGFR2, FGFR3, FGFRL1, FIBIN, FLNB, FRY, FRZB, GDF5, HAPLN1, HMGCLL1, HSPA6, IL16, ITGA10, ITGB5, ITM2A, KLF5, KLHL13, MATN1, MATN3, MATN4, MIA, MIOS, MMP16, MPZL2, NEDD4, NEDD9, NOG, NRK, PCOLCE2, PDE4DIP, PDPN, PEG3, PENK, PRDM16, PRELP, PRKCD, PRRX1, PYGL, RARG, RFLNA, RNF144B, S100A1, S100B, SCARB1, SCUBE3, SDK2, SLC29A1, SLC2A1, SNAI1, SNORC, SORBS2, SOX5, SOX6, SOX8, SOX9, STEAP1, STK26, SUSD5, SYT8, TENM3, THSD4, TNFRSF11B, TRAPPC8, TRIM9, TRPV4, TTYH1, UCMA, WFDC2, WIF1, WWP2, YPEL2
Column: EMS211310-supplement-Table_S1.xlsx-C0-Resting_chondrocyte

Genes (122): ABCC9, ABTB1, ADCY5, ADGRF5, ADGRL3, ALCAM, ARHGAP15, ARHGAP29, ARHGDIB, ARID5A, B3GNT2, BCAR3, BTBD3, CAP2, CAV2, CCDC102B, CDH6, CNNM2, CNTN4, COL18A1, COL26A1, COX4I2, CRIP1, CRISPLD2, DBNDD2, DGKG, DGKZ, EBF1, ENTPD1, EPAS1, ESAM, FGF13, FILIP1L, FOXS1, FRZB, FST, GAS6, GATM, GEM, GJA4, GPR183, GPX3, GRP, HES4, HEY2, HEYL, HIGD1B, HRH2, HSPA2, INPP4B, ITGA11, ITGA4, ITGA7, JAG1, KCNJ8, KCNS3, KIAA0040, KRT18, LASP1NB, LGI4, LMOD1, LRRC32, LTBP2, LUZP2, MAP2, MAP3K7CL, MARK1, MCAM, MCTP2, MEF2C, MEGF6, MGLL, MLLT3, MOCS1, MRGPRF, MYH11, NAB1, NBEA, NEURL1B, NIBAN1, NOTCH3, NPR3, NRGN, NTN4, NTRK3, OLFM2, OLFML2B, PAPPA, PDE3A, PDGFA, PDLIM3, PDLIM5, PEG3, PERP, PLCE1, PLEKHG3, PLXDC1, PRELP, RAP2A, RASL11A, RCSD1, REM1, RERG, RFTN1, RIPOR2, RRAD, SEMA5A, SEMA5B, SEPTIN4, SERPINI1, SGCA, SH2D3C, SPON2, SYTL2, TINAGL1, TM4SF1, TPPP3, TRIB2, TRPC6, TTYH1, WFDC1, ZHX2
Column: EMS211310-supplement-Table_S1.xlsx-C0-Vascular_SMC_1

Genes (168): ABR, ACAN, ACTG2, ADGRE5, ADIRF, AFAP1L2, AIF1L, ALCAM, ALDH1A2, ALDOC, ANOS1, ARHGAP29, ARHGDIB, ARHGEF7, ARID5A, ATP1A2, B3GNT2, BCAR3, BCAS3, BTC, C1QTNF1, CAP2, CASQ2, CAV2, CDH13, CDH6, CHST7, CNNM2, COL18A1, COL8A1, COX4I2, COXFA4L2, CRIP1, CSPG4, CSRP2, CTNNA3, CTXN1, DBNDD2, DGKH, DGKZ, DMPK, EBF1, EFNB2, ENTPD1, EPAS1, ESAM, EXD3, FAM241A, FGF13, FILIP1L, FJX1, FOXS1, FRK, FRY, FRZB, GATM, GJA4, GPRC5C, GRP, HACD1, HES4, HEY2, HEYL, HIGD1B, HIP1, HMCN1, HRC, HRH2, HS3ST1, HSPA2, HSPB7, IGFBP2, IL17B, IL17RE, INHBA, INPP4B, ITGA4, ITGA7, JAG1, KCNA5, KCNC4, KCNS3, KLHL23, LASP1NB, LDB3, LGALSL, LIMS2, LIX1, LMOD1, LRRC32, MAMDC2, MAP3K7CL, MARK1, MCAM, MED14, MEF2C, MEGF6, MOCS1, MSRB3, MTHFD2, MYH11, MYOCD, MYOM2, MYOZ1, NAB1, NET1, NIBAN1, NOL3, NOTCH3, NRGN, NRIP2, NTF3, NTN4, NTRK3, OLFML2A, OLFML2B, PARM1, PDE3A, PDGFA, PDLIM5, PEG3, PERP, PHLDB2, PI15, PLCE1, PLEKHG3, PLN, PLP2, PLXDC1, PPFIBP2, RAPGEF5, RASD1, RASGRP2, RASL11A, RCAN2, RCSD1, RERG, RGS16, RGS5, RIPOR2, RRAD, SEMA5B, SEPTIN4, SEPTIN5, SERPINI1, SGCA, SIPA1L2, SLC8A1, SPTB, SUSD5, SYNGR2, TBC1D1, TESC, THSD4, TINAGL1, TLCD5, TM4SF1, TMEM51, TNNT2, TP53I11, TRPC6, TSPAN2, TTYH1, VAT1L, WFDC1, WWP2, ZHX2, ZNF385B
Column: EMS211310-supplement-Table_S1.xlsx-C0-Vascular_SMC_2

Genes (41): ABCA1, ABCA8, ADIRF, ALDH3B1, ANXA1, AQP5, CAV2, CAVIN1, CLIC5, COL4A3, COL4A4, COL8A1, CRYAB, CYBRD1, EHD2, FAM20A, FILIP1, HTRA1, ICAM1, ICAM4, IL18, ITGB6, KRT4, MMP28, MSLN, NMU, NRP2, PHACTR1, PKDCC, PLLP, RIN2, SEMA5A, SFTPD, SLC2A3, SLC39A8, ST6GALNAC5, STOM, SUSD2, TGFBI, TUBB6, UPK3B
Column: EMS211310-supplement-Table_S1.xlsx-C1-AT1

Genes (69): AARD, AGR3, ANXA1, ARFGEF3, ARHGEF38, BHLHE40, C3, CA8, CAPS, CCNO, CFH, CFHR1, CLIC5, COXFA4L2, CP, CRIM1, CRTAC1, CTSW, CYP2B6, DPYD, EHF, ELAPOR1, EPAS1, ERP27, FCGR2A, FMO2, GRHL1, HLA-B, HS3ST1, IFITM1, ISG20, KDR, KLK10, KLK11, KRT7, LIPH, LMO3, MET, MLPH, MUC20, NEGR1, NIBAN1, NXPH4, PAG1, PAPSS2, PRSS12, RHOV, ROBO2, RUNX1, S100P, SCGB1A1, SCGB3A1, SCNN1B, SCNN1G, SERPINA1, SERPINI1, SIX1, SLA, SLPI, SMIM22, SPARCL1, SPINK1, SPINK5, SPNS2, ST6GALNAC1, STEAP4, SULT2B1, TMC5, TRIM22
Column: EMS211310-supplement-Table_S1.xlsx-C1-Club

Genes (37): ABCG1, ADM, ALPL, ASCL1, CAMK1D, CDH2, CRH, CTNND2, CYTL1, FRMD3, FSTL5, GABRA1, GADD45G, GPC3, GRHL1, H3-5, HS3ST1, HSPA6, IGDCC3, INSIG1, LYPD6B, MITF, MOXD1, MTTP, OPRK1, PCDH17, PHLDA1, PLPP2, RP1, SCD, SPTSSB, SRGAP1, TBX1, TMEM178A, TMEM47, TOX3, ZMAT4
Column: EMS211310-supplement-Table_S1.xlsx-C1-Early_airway_progenitor

Genes (558): ABCC1, ABHD3, ACAP3, ACOT7, ACVR1B, ADAMTS7, ADM, AEN, AGPAT4, AIFM2, ALDH1B1, ALPL, ALYREF, ANK2, ANLN, ANO8, APBA2, APLP1, APOA1, APOC1, ARG2, ARHGAP11A, ARHGAP19, ARHGAP22, ARHGEF39, ARID3B, ASF1B, ASPM, ATAD2, ATAD3A, ATAD5, ATP11C, AURKA, AURKB, BAG2, BFSP1, BIRC5, BLM, BORA, BRCA1, BRCA2, BRI3BP, BRIP1, BUB1, BUB1B, BYSL, C14orf132, C5orf34, C6orf141, CADM2, CADM4, CAPN6, CBS, CBX2, CCDC150, CCDC18, CCDC34, CCDC9, CCNA2, CCNB2, CCNE2, CCNF, CCNJ, CCNJL, CCNQ, CCNYL1, CD200, CD83, CDC20, CDC25A, CDC25B, CDC25C, CDC45, CDC6, CDC7, CDCA2, CDCA3, CDCA5, CDCA8, CDH6, CDK1, CDKN3, CDO1, CDT1, CENATAC, CENPA, CENPE, CENPF, CENPH, CENPK, CENPL, CENPM, CENPN, CENPO, CENPP, CENPU, CENPW, CEP128, CEP55, CEP57L1, CFAP119, CFAP20DC, CHAF1A, CHAF1B, CHEK1, CHEK2, CHRNA5, CHST6, CIP2A, CITED4, CKAP2L, CLEC11A, CLSPN, CNFN, CNTNAP2, COCH, COL1A2, COL26A1, COL9A1, CORO1C, CPAP, CPXM1, CRABP1, CRISPLD2, CSNK2A3, CTHRC1, CTNND2, CTPS1, CTSV, CTU1, CTXN1, CYTH3, DDB2, DDC, DDX11, DEPDC1, DEPDC1B, DERL3, DHFR, DIAPH3, DKK3, DLGAP5, DLX3, DNA2, DONSON, DSCC1, DSN1, DTL, DUSP8, E2F1, E2F5, E2F7, ECT2, EDIL3, EEF2KMT, EFNB1, ELAVL4, ELOVL6, EME1, ERI1, ESCO2, ESPL1, ETNK2, EXO1, EXOSC6, F2R, FADS2, FAM111B, FAM216A, FANCA, FANCB, FANCD2, FANCG, FANCI, FAT3, FAXC, FBXL19, FBXO5, FEN1, FGD6, FGF13, FGFR1, FIRRM, FJX1, FOXM1, FREM3, FSD1, FSD1L, FUOM, FZD4, GADD45A, GADD45G, GALNT16, GALNT6, GAS2, GAS2L1, GAS2L3, GASK1B, GCH1, GEMIN2, GINS1, GINS4, GJC1, GLB1L2, GLCE, GLDC, GMPPB, GNPNAT1, GPC2, GPSM2, GPX3, GRB10, GREB1, GRK6, GSTCD, GTSE1, GUCY1A2, GYPC, H1-1, H2AC11, H2AC13, H2AC14, H2AC20, H2BC11, H2BC9, H3-5, H3C12, H3C14, H3C15, H3C2, H3C8, HAUS8, HBEGF, HDC, HES6, HIC2, HJURP, HMMR, HMSD, HNRNPA1L3, HOMER3, HRH2, HROB, HSD17B14, HSPA2, HSPA4L, HSPA6, HSPB8, HUNK, ICA1L, IGDCC3, IHH, IL17RD, ILDR2, INCENP, INSIG1, IQCJ-SCHIP1, JAM3, KCMF1, KCNMB4, KCNN1, KDM2B, KHDRBS3, KIF11, KIF14, KIF15, KIF18A, KIF18B, KIF20A, KIF21B, KIF23, KIF2C, KIF3C, KIF4A, KIFC1, KIT, KLHL5, KNL1, KNSTRN, KNTC1, LAMA1, LARP6, LDLR, LDLRAD3, LIMK1, LIN28B, LIN52, LINGO1, LIX1, LOXL1, LOXL3, LRATD1, LRP2, LRR1, LRRC20, LRRC49, LTBP1, MAD2L1, MAN1A1, MAP1B, MAP7D1, MASTL, MCM10, MCM4, MCM6, MCM8, MDC1, MELK, MEX3D, MICA, MKI67, MMP16, MMS22L, MND1, MOCS1, MPV17L2, MPZ, MSANTD3, MSI1, MTHFD1L, MTHFD2, MVK, MXD3, MYBL2, MYCN, MYO9B, NCAPD2, NCAPG, NCAPG2, NCAPH, NDC1, NDC80, NDE1, NEIL3, NEK2, NES, NEURL1B, NEXN, NFE2L3, NIBAN1, NLRP1, NPM3, NPPC, NRXN3, NUAK1, NUDT11, NUF2, NUP205, NUP62CL, NUSAP1, OIP5, ORC1, ORC6, PACC1, PAIP2B, PAQR4, PAQR5, PARD6G, PARPBP, PARVB, PASK, PBK, PCDH17, PCDH18, PCGF6, PCLO, PCSK4, PCYT2, PDE7A, PDF, PDXP, PEX39, PGAM4, PGAM5, PGP, PHLDA1, PHYHIPL, PIF1, PIM1, PIMREG, PKMYT1, PKN3, PLA2G3, PLAUR, PLCB3, PLCL2, PLEKHA8, PLK1, PLK4, PLXDC2, PMAIP1, PNMA3, POC1A, POLA1, POLA2, POLE, POLE2, PPM1L, PPP1R14A, PRADC1, PRELID3A, PRIM1, PRIM2, PRKAR2B, PRKCA, PRR11, PRTG, PSMC3IP, PSME4, PSRC1, PUDP, PYGL, RAB11FIP4, RACGAP1, RAD51AP1, RAD54B, RAD54L, RAD54L2, RANGAP1, RARRES2, RBL1, RBPMS2, RCOR2, RECQL4, RELT, RFC4, RFC5, RFWD3, RFX6, RIPPLY3, RMI1, RND1, RND2, RND3, RNF144A, RNF175, RRM2, RRS1, RTKN2, RTTN, SACK1D, SACS, SALL4, SANBR, SARDH, SCD, SERAC1, SERPINE2, SFMBT1, SFR1, SFXN5, SGK1, SGO1, SGO2, SH3PXD2B, SHCBP1, SHISAL2B, SKA1, SKA3, SLC12A5, SLC16A14, SLC27A2, SLC29A1, SLC39A14, SLC5A3, SLC5A6, SLC6A8, SLF1, SMIM10, SNAI1, SPA17, SPAG5, SPC24, SPC25, SPDL1, SPECC1, SPINDOC, SREBF1, SRSF12, SSX2IP, ST8SIA2, STARD9, STIL, STON2, STOX1, STRA6, STXBP6, SUV39H1, SUV39H2, SYNJ2, SYT11, TACC3, TAF5, TCEAL7, TCF7, TDP1, TEAD4, TEDC1, TEDC2, TENT5B, TESMIN, TFRC, THNSL2, TICRR, TIGAR, TIMELESS, TIPE1, TIPIN, TK1, TMEFF1, TMEM178A, TMEM37, TNFAIP3, TONSL, TOP2A, TOPBP1, TPM2, TPX2, TRAIP, TRIP13, TRMT6, TRNP1, TROAP, TSPAN2, TSPAN5, TTF2, TTI2, TTK, TTLL5, TTR, TUBB3, TUBB4A, UACA, UBE2C, UBE2T, UHRF1, UQCRHL, USP43, USP49, VAV3, VCAN, VRK1, WASF1, WDHD1, WDR76, WDR86, XRCC2, XRCC3, XXYLT1, YKT6, ZGRF1, ZNF442, ZNF695, ZNF724, ZNF730, ZNF850, ZSWIM6, ZWILCH
Column: EMS211310-supplement-Table_S1.xlsx-C1-Early_stalk

Genes (140): ACOT7, ACVR1B, ALPL, APOA1, APOC1, ARG2, AURKB, BEX1, BIRC5, C5orf34, C6orf141, CBS, CCNA2, CCNB2, CDC20, CDC45, CDC6, CDCA3, CDCA5, CDCA8, CDK1, CEACAM21, CENPE, CENPF, CENPH, CENPM, CENPN, CENPU, CENPW, CHAF1A, CHEK1, CHST6, CIP2A, CLSPN, CNFN, COL26A1, COL9A1, CPXM1, CTNND2, CTPS1, CTXN1, DEPDC1B, DLGAP5, DNA2, DSCC1, E2F1, FADS2, FANCA, FANCD2, FBXO5, FGF13, FIRRM, FOXM1, GADD45G, GALNT6, GAS2, GINS4, GLDC, GPC2, GTSE1, GUCY1A2, GYPC, H1-1, H2AC13, H2BC9, H3C15, H3C2, HDC, HNRNPA1L3, HSPA2, HSPA6, HSPB8, IHH, KCNN1, KIF14, KIF20A, LAMA1, LINGO1, LOXL3, MAD2L1, MASTL, MCM10, MCM4, MCM6, MELK, MND1, MPZ, MYBL2, NCAPH, NES, NUDT11, NUF2, NUSAP1, ORC6, PBK, PCDH17, PGP, PIMREG, PKN3, PLK1, PMAIP1, POC1A, PRKCA, PSMC3IP, RAD54L, RFX6, RND2, RNF175, SACK1D, SCD, SERPINE2, SGO1, SHISAL2B, SLC12A5, SNAI1, SPC24, SPC25, ST8SIA2, STRA6, SYT11, TACC3, TCEAL7, TK1, TMEFF1, TOP2A, TPM2, TPX2, TRAIP, TRIP13, TSPAN2, TTR, TTYH1, TUBB3, UBE2C, UBE2T, UHRF1, UQCRHL, VCAN, WASF1, ZWINT
Column: EMS211310-supplement-Table_S1.xlsx-C1-Early_tip

Genes (414): A4GALT, AAK1, ABCA2, ABCA5, ABCC8, ABLIM2, ACAP3, ACOT7, ACSL1, ACTL6B, ADCY2, ADGRG1, ADGRL1, AGBL4, AKT3, AMPH, ANK2, ANKH, AP1AR, APLP1, ARFGEF3, ARHGAP32, ARHGEF10L, ARHGEF11, ARHGEF26, ARHGEF4, ARX, ASCL1, ASCL2, ATP2A3, BACE1, BAHD1, BAIAP3, BCORL1, BEND7, BEX1, BEX5, BIK, BTBD17, C14orf132, C21orf58, CA8, CACNA1A, CACNA1H, CACNA2D1, CACNB2, CACNG4, CADPS, CALY, CAMK1D, CAMK2B, CAPN15, CASZ1, CBFA2T3, CCDC28B, CCSAP, CD200, CDCP1, CDH10, CDHR3, CDKN2D, CELF3, CENPF, CENPS, CEP126, CERS6, CFC1, CFC1B, CHGA, CHGB, CIDEB, CLDN5, CLIP3, CLN8, CNIH2, CNNM1, CNTN1, CNTNAP2, COL12A1, COXFA4L3, CRMP1, CRYM, CTXN1, CXXC4, CYTH3, DACH1, DACH2, DCHS1, DCX, DDC, DEF8, DEPP1, DGKZ, DIRAS2, DLG5, DLL3, DLL4, DNAJC12, DNAJC5, DOCK11, DOP1B, DPP10, DPYSL3, DST, DUSP18, DUSP26, DUSP4, EFCAB11, ELAPOR1, ELAVL4, EMB, ENO2, EPHA4, ERLN, EXTL3, EYA4, FAM110B, FAM131A, FAM171A1, FAM222A, FAM227A, FBXO44, FBXO6, FFAR4, FGF14, FLVCR1, FOXA3, FSTL5, FUT9, GABRB3, GAL3ST1, GALNS, GCH1, GDAP1, GHRL, GIPR, GIT1, GLYCTK, GNAO1, GNG2, GOLGA6L9, GPATCH11, GPBAR1, GPC6, GPR160, GPRIN3, GPX3, GRIK5, GRK3, GRP, HEPACAM2, HES6, HIC2, HIRA, HSD11B1L, HTR2C, ICA1L, IGFBP3, INHBA, INSM1, INSR, IQSEC1, IRS1, ISL1, ITGB8, ITPR1, JAKMIP2, JAM3, JRK, KAT2B, KCNH2, KCNH6, KCNJ11, KCNJ6, KCNMB2, KCNN3, KIF19, KIF1A, KL, KLC2, KLF12, KLF16, KLHL3, KLHL32, LARP6, LCMT2, LIN7B, LINGO1, LRFN4, LRP11, LRRC24, LSS, LY6H, LYSMD2, LYST, LZTS3, MAB21L4, MADD, MAMDC4, MAMLD1, MAP1B, MAP2, MAP4K2, MAP6, MAP7D3, MAPK15, MAPK8IP1, MAPKBP1, MAPRE3, MARK1, MAST1, MATN2, MCF2L, MEGF9, MFSD6, MGAT3, MICAL3, MMRN1, MS4A8, MSI1, MTMR7, MVB12B, NAAA, NACAD, NAP1L5, NAV1, NBEA, NCALD, NCAM1, NDRG4, NEURL1, NEUROD1, NKX2-2, NLGN1, NLRP1, NLRP2, NOL4, NPDC1, NPIPA1, NPIPA5, NPIPB4, NRCAM, NRG1, NRXN1, NSG2, NSMF, NT5DC3, NUAK1, NUMBL, OPTN, ORAI2, PALM, PAPSS2, PARD6A, PCDH17, PCLO, PCSK1, PCSK2, PDE2A, PDE8B, PFKP, PGAM2, PKD1, PLCXD2, PLEKHH1, PLPPR2, PLXNC1, PNMA2, POU2F2, PPFIA3, PPIP5K1, PPP1R1A, PPP2R5B, PPP6R1, PRADC1, PRKCE, PROC, PROX1, PRXL2C, PSD, PTPRN, PTPRN2, QPCT, QSOX2, RAB26, RAB3B, RALGDS, RAP1GAP2, RAPGEF4, RASA4, RASA4B, RASD1, RBM11, RCN3, RCOR2, REEP2, RFX2, RFX6, RGS11, RGS17, RGS4, RGS7, RHOU, RIC3, RIMBP2, RIMKLA, RIMS2, RIPPLY3, ROBO2, RPRM, RTL5, RTN1, RUNDC3A, RUNX1T1, SAP30L, SCAMP5, SCG2, SCG3, SCG5, SCGN, SCN3A, SCRN1, SDC3, SDK1, SEMA3A, SERP2, SEZ6L2, SGPL1, SHISAL2B, SLC12A5, SLC29A4, SLC38A11, SLC4A3, SLC6A8, SLC7A5, SLCO3A1, SMOC1, SNAP25, SNCA, SOBP, SPECC1, SPIRE2, SPR, SPTBN2, SPTSSB, SRGAP1, SRGAP3, SRRM4, SSTR2, ST6GALNAC5, ST8SIA3, STK32A, STMN2, STMN3, STON2, STX1A, STX2, STXBP1, SV2A, SYNJ2, SYNJ2BP, SYP, SYT11, SYT13, SYT5, SYT7, TAGLN3, TBC1D24, TBL1X, TCEAL2, TCEAL5, TCEAL7, TESK1, TEX2, THBS3, THSD4, TMED8, TMEFF1, TMEM178A, TMEM198, TMEM51, TMEM65, TNFRSF21, TNFRSF25, TOM1L2, TOX, TP53INP1, TPST2, TRAF3, TRAM2, TRIM3, TRNP1, TSPAN7, TTC39A, TTC9, TTLL7, TTR, TUBB3, TUT1, UNC80, USP27X, VGF, VPS33A, VSTM2A, VSTM2L, VWA5B2, WASF1, WNK2, ZBTB18, ZDHHC14, ZDHHC8, ZFHX2, ZFTA, ZNF646
Column: EMS211310-supplement-Table_S1.xlsx-C1-GHRL_NE_precursor

Genes (153): A1CF, A4GALT, ABCC8, ACSL1, AMPH, ANK2, ANKH, APLP1, ARFGEF3, ARHGEF26, ARX, ATP2A3, BACE1, BTBD17, C21orf58, CA8, CACNA2D1, CACNB2, CACNG4, CADPS, CALY, CAMK2B, CASZ1, CD200, CDH10, CDHR3, CELF3, CEP126, CFC1, CFC1B, CHGA, CHGB, CLDN5, CLIP3, CNIH2, CNNM1, CNTNAP2, COL12A1, CPLX2, CXXC4, DIRAS2, DNAJC12, DPP10, DST, ELAPOR1, EYA4, FFAR4, FSTL5, GABRB3, GHRL, GNAO1, GNG2, GPBAR1, GPC6, GPRIN3, GPX3, HEPACAM2, HES6, HIVEP3, HLA-B, IL1RAP, INHBA, INSM1, ISL1, JAKMIP2, KCNH2, KCNH6, KCNJ6, KIF1A, KLHL32, LY6H, LYSMD2, MAB21L4, MAFB, MAP1B, MAPK8IP1, MAPK8IP2, MAPRE3, MATN2, MMRN1, MS4A8, NAAA, NEURL1, NEUROD1, NKX2-2, NLRP1, NPDC1, NRXN1, NSG2, PAPSS2, PCSK1, PCSK2, PDE8B, PEX5L, PGAM2, PLPPR2, PNMA2, PPP1R1A, PROC, PROX1, PSD, PTPRN, QPCT, RAB26, RAB3B, RAP1GAP2, RAPGEF4, RASA4, RASA4B, RFX6, RGS17, RGS4, RIC3, RIMBP2, RIMS2, RNF128, RTN1, RUNDC3A, RUNX1T1, SCG2, SCG3, SCGN, SEMA3A, SEZ6L2, SLC12A5, SNAP25, SNCA, SPTSSB, SRRM4, SSTR2, ST8SIA3, STMN2, STMN3, STX1A, SV2B, SYP, SYT11, SYT4, SYT5, TAGLN3, TCEAL2, THSD4, TMEM176A, TMEM176B, TMEM51, TNFRSF21, TRNP1, TSPAN7, TTR, UNC80, VSTM2L, VTN, VWA5B2
Column: EMS211310-supplement-Table_S1.xlsx-C1-GHRL_neuroendocrine

Genes (262): A4GALT, ABCA5, ABCC8, ACSL1, ACTL6B, ADAM28, ADCY1, ADCY2, ADGRG1, AK5, AMPH, ANK2, ANKH, AP3B2, APLP1, ARFGEF3, ARHGEF26, ARK2C, ASCL1, ASCL2, ATP2A3, BAALC, BACE1, BAIAP3, BCL2, BICDL1, BIK, BRSK2, BTBD17, C21orf58, CA8, CACNA1A, CACNA1H, CACNA2D1, CACNB2, CACNG4, CADM2, CADPS, CAMK1D, CAMK2B, CASZ1, CBFA2T3, CCDC28B, CD200, CDCP1, CDHR3, CEACAM1, CELF3, CFAP65, CFC1, CFC1B, CHGA, CHGB, CHN2, CLDN5, CLIP3, CNIH2, CNTNAP2, COL12A1, CRH, CRMP1, CTTNBP2, CXXC4, DACH1, DACH2, DCX, DDC, DEPP1, DLL3, DLL4, DNAJC12, DNER, DOP1B, DPP10, DPYSL3, DST, DUSP26, DUSP4, ELAPOR1, ELAVL4, EYA4, FAM110B, FGF14, FSTL5, GABRB3, GCH1, GDAP1, GHRL, GIPR, GNAO1, GNG2, GPBAR1, GPR160, GPRIN3, GPX3, GRP, HEPACAM2, HES6, HIVEP3, HSPA2, HTR2C, ICA1L, INHBA, INHBB, INSM1, IZUMO4, JAKMIP2, JAM3, KCNB2, KCNH2, KCNH6, KCNJ6, KCNMB2, KIAA0930, KIF19, KIF1A, KL, KLHL32, KLK11, KLK12, KSR2, LONRF2, LRATD2, LY6H, LYST, MAP1B, MAP2, MAP6, MAPK8IP1, MAPK8IP2, MAPRE3, MARK1, MATN2, MOXD1, MS4A8, MTMR7, NAAA, NACAD, NAP1L5, NAV1, NCAM1, NDRG4, NEGR1, NEURL1, NEUROD1, NKX2-2, NLRP1, NOL4, NPDC1, NPM2, NRXN1, OPTN, OTULINL, PALM, PCDH17, PCLO, PCSK1, PCSK2, PDZRN3, PGAM2, PLAC8, PLPPR2, POU2F2, PPP1R1A, PROC, PROX1, PRUNE2, PSD, PTPRN, PTPRN2, QPCT, RAB26, RAB3B, RAB3C, RAP1GAP2, RASA4, RASA4B, RASD1, RCOR2, REEP2, RFX6, RGS11, RGS17, RGS4, RGS7, RHBDL1, RIC3, RIMBP2, RIMS2, RNF128, ROBO1, ROBO2, RPRM, RTN1, RUNDC3A, RUNX1T1, SCAMP5, SCG2, SCG3, SCG5, SCGN, SCN3A, SEMA3A, SETBP1, SEZ6L2, SGSM1, SIX1, SLC12A5, SLC29A4, SLC38A11, SLC39A14, SLC7A4, SLIT1, SLITRK6, SMOC1, SMPD3, SNAP25, SPTBN2, SRRM3, SRRM4, SST, SSTR2, ST18, ST6GALNAC5, STK32A, STMN2, STMN3, STX1A, STXBP1, STXBP5L, SV2A, SV2C, SYP, SYT11, SYT13, SYT14, SYT4, SYT5, SYT7, TACC2, TAGLN3, TCERG1L, TECPR1, THSD4, TMEM169, TMEM176A, TMEM176B, TMEM178A, TMEM51, TMOD2, TMPRSS3, TOX, TOX3, TP53INP1, TRNP1, TTLL7, TUBB3, UNC79, VSTM2L, VWA5B2, WDR17, WFS1
Column: EMS211310-supplement-Table_S1.xlsx-C1-Interm_neuroendocrine

Genes (24): AGR3, ANTXR2, ANXA1, AQP5, ARSJ, CAPS, CFH, CFHR1, CLIC5, CRTAC1, CYTL1, GAS6, ICAM1, ICAM4, LIPH, LMO3, LURAP1L, NCKAP5, NTN1, PCDH7, PCP4, RAB27B, RP1, SULT2B1
Column: EMS211310-supplement-Table_S1.xlsx-C1-Late_airway_progenitor

Genes (104): A4GALT, ABI3BP, ACTA2, ALPL, ANXA1, ARSJ, BOC, CAPNS2, CASP1, CCDC122, CCNO, CDKN1A, CFH, CH25H, CHST9, CLDN1, CLDN10, COL14A1, COL1A2, COL7A1, CPNE8, CXCL1, CXCL6, CYP2S1, DKK3, DLK2, DST, EGR3, EHD2, EHF, EMP1, EPAS1, EVA1C, EYA1, EYA2, F3, FBXO32, FHL1, FHL2, FJX1, FRZB, FXYD5, GABRA1, GCLC, GCNT1, GNG12, GPC3, HLA-B, HS3ST1, IL33, JAG2, KITLG, KLF2, KRT15, KRT5, LGALS1, LGALS7B, LHFPL6, LMO3, LPCAT2, LYPD6B, MARVELD1, MT1E, MYC, NBL1, NPPC, NRG1, NTF3, NTN1, OPTN, PAX9, PDLIM2, PKP1, PMAIP1, PRNP, PTGS2, PTPRE, RARB, RASSF6, REEP2, RGCC, RGS10, RND3, S100A2, SCNN1B, SCNN1G, SFN, SIX1, SLC5A7, SOSTDC1, SPINK5, ST6GALNAC2, STOM, SULT2B1, TFAP2A, TIMP1, TMEM150C, TMEM40, TP63, TPM2, UBD, VCAN, WIPI1, WNT4
Column: EMS211310-supplement-Table_S1.xlsx-C1-Late_basal

Genes (7): ADIRF, COL4A3, FILIP1, ICAM4, MSLN, ST6GALNAC5, SUSD3
Column: EMS211310-supplement-Table_S1.xlsx-C1-Late_stalk

Genes (29): ACOXL, ADH1C, ADORA1, AQP1, ASPG, C10orf90, C11orf96, CD36, CDH16, CEMIP, CLDN2, CLMB, COL6A3, DLG2, ENG, FGF20, FMN1, KCNJ5, MGLL, NAPSA, NOTUM, PGC, PPP1R1B, RASGRF1, SFTPA1, SFTPA2, SHISA2, TMEM163, TNC
Column: EMS211310-supplement-Table_S1.xlsx-C1-Late_tip

Genes (52): ABCG1, ACKR3, ACTL10, ASCL1, CACNA2D1, CALML3, CAMK1D, CDC25B, CDH2, CEACAM6, CHST9, CLDN10, CPXM2, CRACDL, CRISPLD2, DLL1, DLL3, ESPN, FAM13C, FMOD, FSTL5, G0S2, HES6, IGFALS, IGSF1, KIF19, LFNG, LNX1, MAB21L4, MFNG, MUC5AC, MYCL, NLGN1, OXTR, PCP4, PHACTR3, PIGW, PLLP, RASAL1, RASD1, RNF186, RPRM, SARDH, SAXO5, SCNN1A, SMOC2, SNCAIP, SPX, SRGAP1, SULT2B1, TOX3, USHBP1
Column: EMS211310-supplement-Table_S1.xlsx-C1-MUC5AC_ASCL1_progenitor

Genes (16): CALD1, CDH10, CDH2, CLDN10, COL6A2, CYTL1, ELAPOR1, FRMD3, GRHL1, MTTP, NIBAN1, NTN1, PALMD, RP1, SMOC2, THSD4
Column: EMS211310-supplement-Table_S1.xlsx-C1-Mid_airway_progenitor

Paper: PMC7618435 (part 3 of 11)
